Paper: PMC12076963
Source: Rummagene, which extracts columns of genes from supplementary tables. Genes are given as human symbols even where the study used another organism, and not in the table's order.

Column: 12870_2025_6489_MOESM2_ESM.pdf-40-Environment
Genes (5): PTCHD3, HTT, EDAR, ELP1, PRCP
